Paper: PMC8748772 (part 4 of 6)
Gene lists read by software from the paper's tables and supplementary files (Rummagene). Names were converted to human gene symbols, whatever the organism studied; row order is not kept.

Column: 41467_2021_27778_MOESM4_ESM.xlsx-iProChip_PC9-1_cell_DIA-Unnamed_27; 41467_2021_27778_MOESM4_ESM.xlsx-iProChip_PC9-5_cells_DIA-Unnamed_27
Caption: systematically evaluated the iProChip-DIA performance for proteomic profiling of PC-9 cells in chambers with **1**  Supplementary Data 1
Genes (750): GSTP1, PSMA5, DTYMK, PPM1G, IMMT, MAPRE1, ATP5F1B, PTGES, PHB2, CFL1, KRT16, TMEM109, RTN4, RPL18, AKR1B1, ERP29, CDC37, MAT2A, HK1, PA2G4, ATP5F1D, PSMA4, SFPQ, HMGB3, ALYREF, PSMB5, EEF1A2, PSMA1, CALM1, A2M, MATR3, GLRX3, PSME3, AK2, PIR, S100A16, CLTC, FDPS, S100A13, XRCC5, RPS4X, MCM7, TRAP1, STRAP, GOLM1, ANXA5, SLC25A3, DSG1, EHD1, HUWE1, TFG, HACD3, SRSF1, G3BP1, RCN1, RPS2, TOMM70, ANXA3, COTL1, PKM, RCC1, ARHGDIB, ARHGDIA, EIF3D, RPL9, RPS27, EIF4G1, TNPO1, SNRPD1, ACLY, EIF2S3, SNRPD3, PSMD2, CAPRIN1, DCD, ARPC4, PFDN5, SERPINB5, HNRNPL, CKS1B, TES, SLC25A6, ETFB, RPL3, RAB10, S100A8, MYL6, IARS2, TPM2, PFKP, UBE2K, SF1, EIF2S1, PDIA3, RACK1, TXN, FEN1, DYNC1H1, NAPA, RPL34, PTBP1, RTCB, TARS1, CTSD, ALDOA, MBOAT7, DBN1, PRKCSH, NAP1L1, EPHX1, KRT13, PRDX2, NUDT5, PCBP1, PARK7, S100A10, RPS3, HSPB1, CSTA, TAGLN2, RPL10, BLVRB, PSMA2, IARS1, NUCLEOLIN, PLEC, S100A7, HSPA8, VDAC1, PYCARD, SRSF3, SMC2, AK1, MTHFD1, YWHAG, UBE2V1, API5, SF3B4, MAT2B, AIMP1, RUVBL1, RANGAP1, PRDX6, KRT14, PHF5A, BOLA2, FXR1, ATP1A1, CPNE3, DNAJB11, UBXN1, PRDX1, STMN1, RPLP0, EIF3J, IDH1, CMPK1, S100P, ATL3, PSMB1, SYNCRIP, CCT2, NPEPPS, GLOD4, SNU13, SLC3A2, ERP44, TJP1, RPL7A, COX5A, GART, AHCY, NUDC, CSDE1, DHX9, KRT19, MGST1, G6PD, RBM8A, CACYBP, PGD, SNRPE, H4C1, CDK1, DDX21, PTGES3, ELAVL1, RPL7, HSPH1, RTN3, RPS28, PAICS, RPL35A, TUBB4B, PAFAH1B2, HNRNPK, HSPA9, PSMC1, SSR4, FTO, PPP1R7, FAU, PGLS, RPS13, FLNA, NEDD8, PSME2, SPTBN1, ADSS2, PSME1, SRP14, PRPF19, NPLOC4, EIF4A3, HSPD1, PARP1, RPL12, EZR, DLST, PSMD13, ANP32B, MTA2, HSD17B10, OLA1, LSM4, PSMA3, ARF4, LDHB, CAPNS1, PAK2, MAP1B, GSN, CCT4, PGRMC1, XRCC6, DPP3, LGALS3BP, RAD23A, VCL, RPS11, HNRNPH3, YWHAZ, ARPC5L, PRSS3, ANXA7, HSP90B1, SFN, EIF4A1, SNRPD2, HMGA1, CHLSN, PLS3, SRSF7, NARS1, RPL13, PDCD6IP, FUBP1, NIBAN2, RPSA, NSUN2, RAB14, COPA, HDLBP, FLNB, EHD4, NCEH1, RPS9, GOT2, PRAME, EIF5B, SLC25A24, PPP1CA, PSMD4, LMNA, VDAC3, TPM4, ACADVL, SUPT16H, RPL23, RALB, PAIP1, CALD1, HSP90AB1, MAP4, ATOX1, PGK1, NPM1, PSMD3, SOD1, ANXA1, CRABP2, EMD, RPL35, CCT8, TPD52, BID, FLG2, TMED7, KRT80, SUB1, RPS3A, ETFA, GANAB, RALY, TRIM25, SLC25A5, ALB, YBX3, TALDO1, ARPC2, LGALS1, ANP32E, ALDH1A3, PPA1, PDCD5, EIF2S2, CNDP2, DDX42, IQGAP1, UCHL3, TXNRD1, CLINT1, PSMD1, TUBA4A, ATP5F1A, ILF2, ACSL3, PSMD14, HSD17B12, DUT, EIF3B, TFRC, CASP14, CAND1, TPM3, TCOF1, CAPG, ZNF207, PCBP2, APRT, LTF, PDCD6, RAC1, KRT1, PSMD6, TKT, RPL4, GFPT1, GSTO1, HDGF, TUFM, HMGB1, GTF2I, ATP5PO, RPS5, RPL22, PRDX3, YWHAE, LMNB2, MCM5, SERPINB1, AHNAK, TGM2, HSPE1, RPL30, RPS6, BPNT1, EEF1G, PSMC5, PHB1, HNRNPM, KRT31, BANF1, PSMD8, NQO1, PAFAH1B1, RPS10, HM13, HNRNPA2B1, SQOR, PSMC6, RPN2, EEF2, SLC2A1, MCM2, SET, DDX46, RPS7, RPL24, PRMT1, UCHL1, KRT10, COX7A2, RAN, MT-CO2, ARPC5, SRSF6, RPS16, RPL38, BTF3, RPS14, HNRNPD, SNRPA, HPRT1, ANPEP, GSR, ABCB11, TXNDC17, RPL23A, CBX3, PSMC3, RPS23, LSM2, GGCT, LEPR, THRAP3, SF3B2, LGALS3, TUBB, COX5B, MVP, XPO1, VIM, NACA, DYNC1I2, ITGB4, PTMS, KRT9, S100A11, SKP1, CLIC1, PEBP1, CALR, COPZ1, TCP1, PGM1, CANX, ADK, ERO1A, GDA, COPG1, EIF3E, DDX17, HSPA4, MYH9, UQCRC1, SEC61B, RAB1B, DNAAF5, TSPYL2, APOA4, ATIC, CORO1C, CAPZB, CCT5, VCP, EIF3L, RPL31, LUC7L2, RAD23B, HNRNPH1, VWA1, ABCE1, RPS8, RPL36, FH, NUDT21, UGDH, PRPF8, COX6C, RBMX, NAMPT, CSRP1, HMGB2, RPL27, RPS18, EPRS1, KYNU, LSM3, HNRNPC, HARS1, SSC5D, SHMT2, RPL6, BZW1, DHX15, ARPC3, GLO1, AHSA1, GAPDH, KHDRBS1, SYNGR2, CTPS1, LCP1, GCLM, RRP1, SERPINH1, CUL4B, LAMP1, CPSF6, SERPINB12, PTGR1, PSMD11, TRIP13, APEH, SPTAN1, EIF6, ANXA11, LARS1, PSMB2, LDHA, DNAJA2, RPS19, CALU, RARS1, NIT2, EEF1E1, DDX39B, AKR1C1, CAPN1, LRGUK, CD9, DLD, MGST2, LTA4H, LETM1, TBCA, AKR1B10, CAV1, ILF3, HNRNPF, PRKDC, GMPS, FLII, DNM1L, CHMP4B, ALDH3A2, GPRC5A, KRT82, PLIN3, HSD17B4, DSTN, EIF3G, PFDN2, S100A4, PSMA6, RUVBL2, RAB7A, IDH3A, CAP1, VDAC2, KRT6A, ITGA2, ST13, DDX5, DPY30, PKP1, CHCHD3, PABPC1, SNW1, KRT5, MACROH2A1, DARS1, DENR, KRT18, FASN, ARPC1B, EIF4H, CCT3, PSAT1, PYGB, CTTN, UBE2N, APMAP, SF3B3, CDC42, HAT1, CORO1B, RPLP2, RPL11, RPS25, EIF5A, RPL10A, PPIA, PDLIM1, SND1, KHSRP, HNRNPU, TMPO, MDH2, WDR1, PDIA4, SYPL1, USP5, MSN, PABPC4, CKAP4, ACTN1, PDIA6, RNH1, HNRNPA3, RANBP1, RPL21, DAD1, LASP1, TPD52L2, TUBB3, KRT7, HSPA5, C1QBP, UBA1, EIF3F, ITGB1, RPL8, ACP1, ITGA6, DDOST, RPN1, S100A9, TECR, PHGDH, PSMB6, ANXA4, HADHA, EBNA1BP2, HEBP1, CS, UGP2, PDAP1, PSMD12, KRT8, RPL5, P4HB, SMC4, ACOT13, DSC1, AKR1A1, SEC61A1, OTUB1, ACTN4, PRKAR2A, PRDX5, YWHAH, NME1, CTNND1, KRT77, DDB1, TGM3, RPL14, CALB2, PLXNB3, PSMB3, DIRAS2, CD44, GSS, H1-10, MLEC, RPS15A, FUS, VAT1, GPI, YWHAQ, CD63, EEF1D, RPL17, HNRNPAB, H1-5, FKBP4, RBBP4, STIP1, RCC2, TTLL12, CAPZA1, CSE1L, CSTB, PCNA, FLNC, RPL15, TIMM13, KRT17, TSN, NASP, COX4I1, NCCRP1, KRT2, ENO1, PSMA7, CDV3, HSP90AA1, SRSF9, GDI2, GSTM3, DSP, FSCN1, ALDH3A1, IPO5, PFN1, APOC3, RPS12, KRT78, TPT1, CAPN2, BSG, HNRNPR, SEC22B, FKBP2, ATP5F1C, EFHD2, PPIB, SERPINB6, ACTR2, PSMB4, HRNR, LRPAP1, TMED10, LCN2, RPS20, RPS21, CLIC4, UQCRC2, PFN2, OAT, CCT6A, COPB1, CCT7, BUB3, ETF1, PFDN1, ANP32A, PPA2, ANXA2, EIF5, SNRNP70, CAVIN1, LRPPRC, YWHAB, SRM, JUP, RPL27A, TPI1, PPP2R1A, MRPL12, POR, BAG2, MDH1, LMNB1, RPS24, USP14, ALOX12B, FKBP1A

Column: 41467_2021_27778_MOESM4_ESM.xlsx-iProChip_PC9-14_cells_DIA-Unnamed_3
Caption: systematically evaluated the iProChip-DIA performance for proteomic profiling of PC-9 cells in chambers with **1**  Supplementary Data 1
Genes (1965): LARS1, HSD17B10, PMM2, TMEM205, SMARCC1, MTREX, CHERP, EMC1, UCHL5, DDAH1, TOMM20, ACACA, ARF6, IARS2, NRAS, LYPLA1, CYRIB, NKAP, RAI14, RPL17, UFD1, PRPF31, PKP2, CPOX, ACAT1, IVD, ITSN1, PACSIN3, BRK1, RPS19, IPO7, ARFGAP2, NFIB, SYAP1, ABR, SUPT16H, KRT10, PRKRA, RBM12, HADH, RAC1, RPL11, NUDT21, DDX46, AQR, ACOT9, RPL27, RAB18, VDAC2, INA, PABPN1, MT-ND4, HNRNPR, CHMP4A, KRT8, GGCT, PPIH, HCFC1, BCAR1, KRT18, DHRS1, COPS4, SUCLG2, ISY1, RBMX, TRIM28, MRPL58, TOMM70, TFAM, NDUFA9, IGF2BP1, PTGES2, ATP5MK, TRMT6, RPS10, RPLP0, PYGB, ABHD10, GSN, UBXN1, SERPINB8, PPP1CC, MATR3, UBL4A, GDI2, ANP32A, RAD23B, SMC2, IGF2BP2, CDC5L, HEBP1, CPSF1, COPB2, EIF3I, MRPS28, MYH9, SOX15, KRT6A, MAPK13, SEC24C, CUL3, CD9, ILKAP, ADISSP, TMEM167A, TCERG1, SF3A3, TNFAIP2, CRK, LSM7, TPD52L1, ANXA5, DPYSL2, RNPEP, BAIAP2, PDHX, UPF1, CD2AP, STAU1, SPTLC1, YWHAH, CRTAP, CUTA, DDX5, LDHB, RPL7A, RPL21, PPCS, SON, MRPL50, HEATR1, BLMH, VPS35, COX6C, FABP5, TIMM13, SPTAN1, HNRNPA1, SLC35B2, TWF2, CNOT1, SSR4, MVP, RTCB, DHX30, PAFAH1B3, LAMP2, IMPDH2, DNAJC7, RPL12, NHERF2, RPL29, GLS, KRT1, NDUFS4, ISCA2, EPRS1, UQCR10, MCM3, UBA3, DIS3, CPNE1, GNS, PSPH, SEH1L, ALDH18A1, RPL15, TKT, ALCAM, NUP85, MYO1C, CYB5A, GTF2I, APEX1, ACIN1, DYNC1LI2, CHCHD3, HSPA5, CASP8, CAST, ANXA3, CD47, UBLCP1, REXO2, SF3B2, SEC13, DHRS7B, NCAPH, SLC24A5, SPR, SAE1, IMPDH1, ENO2, SNW1, FUBP1, PPP2R2A, PSMD13, RPS6, HCCS, CALB2, SNRPA1, SLC3A2, MYDGF, SMNDC1, USP10, TBL1XR1, POLD1, PPM1A, STIP1, SAR1A, CMPK1, SNX27, KRR1, IGBP1, ARHGAP1, PNPT1, ARPC1A, SLC25A6, SET, HNRNPC, AP3M1, CKAP5, EIF3F, RTN3, SEC61B, MRPS27, PSMD9, TPD52L2, RELA, HMGB2, LCLAT1, ATP5F1B, ACAD9, NDUFB4, LRBA, SRRT, S100A4, CIP2A, MRPL45, KRT14, PTGR1, OLA1, NASP, MCM7, TPI1, ACSL4, SYPL1, AIFM1, GNPDA1, ALDOC, PALLD, AP1G1, ARL8B, NOL7, FAM107B, TGM2, COLGALT1, NHERF1, PYCR3, FDPS, KPNA6, PSMD1, TMCO1, PDCD11, TOP2A, PSMF1, UBAP2L, UGDH, CD44, MIEN1, ATP5PD, MANF, PGRMC2, PGK1, PTRH2, ATP5F1A, THEM6, TBCC, ACTN4, USP5, OSBP, SUN2, NLRP2, RAB5C, VCP, LETM1, CMAS, S100A13, NUP93, TM9SF2, CNN2, DHX29, RPS8, FXR1, PAFAH1B1, RPL30, RPA1, THOC2, PSIP1, SNRPA, CREB1, DIRAS2, SUPT5H, ACADVL, PRDX2, PNP, RPL9, CCDC43, SLC16A1, LMNB1, GOT1, RPN1, YWHAE, CYCS, EMC2, LDHA, PGM3, ZC3H15, EZR, CALR, KYNU, EPPK1, PFN1, TMEM123, GHITM, RPS7, ALDH7A1, PRMT1, AP2A1, BLVRA, SCRIB, MTHFD1L, CTNNB1, ATPAF2, YIF1B, ABCF2, EPHA2, EPS15L1, TARS1, DCTN2, DDX23, TSN, NUP62, AGK, TRMT10C, TPX2, RPS24, HK1, L2HGDH, CDK1, SAFB, SERPINH1, CNDP2, ACO2, TRAPPC3, OCIAD2, TPM1, HNRNPL, LPCAT1, HSD17B12, HDHD5, DNM2, ATP6V1G1, HAGH, LTF, UHRF1, RUVBL2, ELP1, NUBP1, PPME1, LSM14A, ALDH16A1, ATP5ME, GAPDH, SEC62, BOLA2, MYO6, EFTUD2, NUP107, TUBA4A, FKBP4, CSRP1, ACOT7, KIF5B, PSMB8, POP1, PSMD3, NAGK, DDX3X, MT-CO2, SBDS, AAAS, NCAPD2, CA2, NDUFC2, EMC8, MRPL19, SNRPB2, PSMA5, COPG1, ACO1, UQCRB, CKAP4, COX20, ANLN, EWSR1, PRKCSH, IFT81, SRPRB, SLC25A4, DDX50, DPP3, ZNF207, ECI1, LARP7, WASF2, PSMA1, DDX47, SLC25A11, EIF3B, CDC42BPB, PDS5A, GAR1, GLUL, KRT19, PLOD1, APRT, UMPS, COTL1, TKFC, RBM7, ERP44, CSTF3, DNAJB1, POLR2D, RPS12, RPL8, RPL6, OXSR1, AGTRAP, SRXN1, KDM2A, RRP15, XRCC5, LGALSL, NBN, U2AF2, CKS2, SCAMP2, ERP29, UGGT1, ECPAS, FARSB, AFG3L2, BOP1, EML4, OSBPL9, HBA1, DCTPP1, TJP1, STK24, CLUH, MOGS, CPSF6, NUDT1, ARPC3, SQSTM1, ATP6V1A, PSMB7, EIF4H, C11orf68, LASP1, FAH, PTPA, SH3GLB2, ACAA2, NADK2, KARS1, DSTN, SF3B3, PPID, GOLGA3, ACAT2, YWHAG, SFXN3, LNPEP, TIPRL, HP1BP3, SERPINB9, BROX, PPP4C, PRRC1, HEBP2, MRPL10, LRPPRC, DECR2, BICD2, PSMD8, S100P, GATD3, DYNC1LI1, CDKN2A, EXOSC2, UBE2N, STX17, NDUFS3, APMAP, ANXA2, IARS1, TECR, TXNL1, NCEH1, CSTA, RAB10, NPLOC4, AARS1, HNRNPH3, ADI1, PYGL, PML, GLRX3, RPL35A, ITGB5, KIF2A, TUBA1B, TAGLN2, ARPC2, SRP14, MRPS34, MRPL43, TMED10, TPR, VTA1, GPS1, KRT2, CCT5, DRG2, PTPN1, DUT, KRT5, TSNAX, FASN, HNRNPD, CALD1, GMDS, THRAP3, ARF4, DPM1, SNX2, CTPS1, PTBP1, NUDC, NUP214, CCT6A, GFUS, LIMA1, OAT, PRDX6, RCC2, PYCR2, MYCBP, PPP6R3, SH3BGRL, MAP2K3, LEMD2, MRPS23, ALG3, H4C1, PRKCI, PBK, DBNL, RPL22, RRP9, KLK6, IL18, DPYSL5, S100A14, DPY30, YBX3, NAPA, CTSH, CCDC6, UBE2Z, PSAP, BMS1, BCAP31, SULT2B1, NME1, DTD1, NUP98, SF3B4, NACC1, C11orf98, MTA2, PGD, ACAA1, EIF2S1, MBOAT7, PDE12, MGST1, SF3B1, PAFAH1B2, PSMC5, NIBAN2, DNAJA3, STT3A, GLOD4, HAT1, SACK1H, PSME2, NUDT5, AGPS, KLC1, NKRF, RPS23, ATP6AP1, ITGB1, GPD2, RAB25, RPIA, ERGIC1, PYCARD, AKR1C3, ANP32E, GALE, ETF1, PHKG2, TRA2B, TXNDC5, ZYX, MCM4, PLS3, HEXA, LSM6, DNAJA4, GTF3C2, RFC3, EXOC6B, TUBB, CORO1C, PSMC4, CRIP1, CSTF2, COX4I1, PDLIM1, IRGQ, TAPBP, PEBP1, PWP2, TNPO1, COX5A, RFT1, CCS, SRSF9, RPL7L1, GET3, PGM1, ME1, WDR36, ITGB4, RRP12, NNT, TWF1, PPP4R1, CCDC124, GANAB, CDCP1, CCAR2, CSNK2A2, ALDH2, PLEC, ERLIN1, F3, AKR1A1, ABCC1, XRN2, AFG2A, DNAJB11, NUP155, H1-5, RIC8A, RPL10, FKBP9, EIF4B, USP7, ATP5MG, RCN2, TPMT, RPS20, SNX1, SMCHD1, MRM3, EIF5A, SQOR, USP14, NEDD8, COPZ1, UQCRFS1, DNAJC8, ATP6V1B2, UBE3C, DR1, LGALS3, SEC63, TMED5, ATP1B1, CBX3, ALB, TFRC, DHRS7, FLNB, TUBB4B, LSM12, AK1, PSPC1, KDM1A, ATP5PB, ARPC4, PSMD11, COX7A2, UBR4, GART, ERGIC2, VPS29, NACA, MRPL2, RPL24, ARMC6, LARP1, PLOD3, POLE3, TRIP11, EIF4G3, BID, DDX39B, ST13, AAMP, NUFIP2, SSBP1, LSM3, BAZ1B, HNRNPU, SLC25A12, SGPL1, PRPF6, NT5E, IMMT, SLC25A10, CTSC, DBN1, SUDS3, IPO9, ARPC5, STK26, NUP54, DDX19B, GOT2, TPM4, PDIA4, TM9SF3, PFN2, NUTF2, MYG1, EXOSC6, HNRNPUL2, FARSA, NIPSNAP2, UBE2V1, IQGAP1, NOP58, ECHDC1, GIPC1, RPS2, CISD1, RPS5, NDUFV1, PSME3IP1, RNMT, NXN, CYFIP1, CS, TMED4, HPRT1, RPL4, ATP1A1, PDHB, PFDN2, RPL35, RPL23, SNRPD3, SEC61A1, CUL4A, ISG15, RECQL, MRPL12, CLPX, TBCB, DSP, YARS2, SFXN1, PRDX1, ATP6V1C1, AHCY, AIMP2, CLTC, GFPT1, NOP56, TES, PSAT1, SLC30A1, PTCD3, GSR, SARNP, SGTA, MTHFD1, NUDCD3, CTBP1, PDIA3, EIF2A, PRKAR1A, PTMA, PPP1CA, RPL10A, TK1, PAICS, ETFA, UQCRC2, MAPK3, EPB41L2, ALDOA, RPL38, WDR77, ARHGEF1, DDX42, HSPBP1, LMNB2, RAB11B, RAC2, HEXIM1, TXN, PSME3, NDUFB3, GNL1, RAN, VMA21, EEF1B2, SSB, ATP5MF, GOLM1, STRBP, PPIL1, NECAP2, RPL7, GYG1, NUP160, NCSTN, RPSA, SERPINB1, GCLC, RPL18, RPL27A, HSPA4, CCT4, ARMC10, EPS8, PSMB2, LTA4H, PRPF40A, DLST, PDAP1, IGF2BP3, CBR1, YWHAB, RPS15A, PDXDC1, DNMT1, NUCLEOLIN, PARP1, GLUD1, BZW2, ACTR2, ATG16L1, ATXN2L, DARS1, DEK, GSTZ1, LZIC, PGAM1, SUMO1, MCU, RPS3A, AHSA1, CNP, NCKAP1, PGRMC1, NUP58, PSMB1, EIF6, NHP2, TMX1, EIF4G1, CACYBP, OGDH, MRPL23, ARL2, CCT8, CALM1, PNPO, SCAMP3, HGS, TALDO1, ARL1, SPTLC2, LAD1, DPP9, LMNA, GBE1, ACOT13, LRRC47, BUB3, EEF1D, LRRC59, DDX39A, GCN1, NDUFB10, MYO1A, PDCD6, DMBT1, MRPL24, LRRFIP1, COPS6, LMAN1, HSP90AB1, COA3, PCBP1, API5, PACSIN2, ZMPSTE24, PFDN6, NRDC, NCLN, RPL31, EDF1, TRA2A, HSP90AA1, PTPN11, VIM, FAF1, PODXL, EFHD2, POLRMT, TMEM165, IBA57, WDR1, ARPC5L, ELOB, U2SURP, GRHPR, PSMD2, TUFM, MYO18A, RRP1, DNAJA2, JUP, STARD10, PGM2, ERAP1, MDH2, ACP1, HTATIP2, STUB1, NUDCD2, TOR1A, GSK3A, POLR1C, LRRFIP2, TSHZ2, EIF3A, LAMP1, COX7A2L, MRPS22, ATP6V1F, SNX3, UCHL3, DNAJA1, UBQLN2, MRPL18, AP3B1, FAM120A, NFS1, ALDH1A3, AK2, CFL1, MISP, STOML2, SEC16A, PKM, MAPRE1, ME2, SRSF1, LMAN2, KHSRP, DNPEP, HADHB, MYL6, AK3, CAP1, LCP1, ESYT1, EIF3D, SEC31A, HEXB, PAK2, H1-10, DDX41, ACTL6A, PHF6, ATP5F1C, TLN1, CUL1, PLIN3, XPNPEP1, PPP1R7, RCN1, FAF2, SUB1, CHMP1B, VPS26A, PCNP, RB1, MAD2L1, TOR1AIP1, SMC1A, GSTP1, CRYZ, MRPL46, CTNND1, SMC3, TRIOBP, MRPS7, SPTBN1, P4HB, SUGT1, CHP1, ASAH1, RPS27, AKR1B10, PPIA, PKN2, IMPA1, WASL, DNASE2, HNRNPM, SMARCA5, POR, EIF4A1, GSTK1, AP2S1, DHX15, CSNK2A1, TJP2, EIF5B, MAGED2, MRPL21, SNRNP200, NEK9, ATOX1, GMPS, GRPEL1, ZNF185, SNRNP70, RPS13, MACROH2A1, S100A11, ABCE1, REEP5, SYNCRIP, KPNA3, ABHD11, PFAS, ARFGAP1, RRM1, TCP1, MAT2A, NOSIP, EIF3E, RPS14, ATXN10, DNAJB6, NEMF, RAB43, FH, RABGAP1, NOL11, SLC2A1, DNAJC9, ANXA6, TBR1, FTSJ3, ARFIP1, CSDE1, CDV3, RAD23A, SLC25A3, RIDA, BTF3, SHMT2, SLC25A5, UGT1A6, PITRM1, ENOPH1, DERL1, BPNT1, MYADM, MCM5, RPN2, STAT1, TPM3, RPS27L, PHB2, DCD, CTSB, CAPZB, QPRT, AP1M2, CPNE3, STRAP, MRPL17, HNRNPUL1, COX5B, PPA2, DYNC1I2, PRKAR2A, PPP1R12A, MTHFD2, DHCR7, LGALS1, CHMP2A, ERO1A, PKP3, CLIP1, HYOU1, BAG3, CLIC4, HMGB3, RFC4, NGDN, KDSR, MIX23, PBDC1, RPS16, AKR1B1, EPHX1, TOP2B, UBA2, IDH3B, KRT80, MYO1B, CANX, NAMPT, RRM2, CHD4, GDI1, SLC7A5, TXNDC12, SMS, TOLLIP, ATP5F1D, MRPS25, SEC61G, SDHB, NIFK, CIAPIN1, SF3A1, CRABP2, DDX6, C3, RPS28, HACD3, PRPF3, NCBP1, AP2M1, SSU72, NUP35, IMP3, LRPAP1, LCN2, HTATSF1, DCTN1, PSMA2, GRSF1, COPB1, TBL3, CSTB, BAX, ABCF1, TUBB6, TFG, HARS1, CAPN2, SDAD1, TTLL12, GSS, DDX54, TOR1AIP2, SDF4, RTRAF, PDLIM4, UBA6, SNRPD1, DDX1, GNAI2, PSMD5, GTPBP4, GTSE1, FUS, CNOT10, SFN, DHX36, NDUFA3, FEN1, NUDCD1, EXOSC9, PSMD12, NDUFAF3, A2M, VAPB, AHNAK, SSR1, MRPL37, ATP2A2, HUWE1, GCLM, KHDRBS1, NSFL1C, RSL1D1, MACF1, WDR43, HMGB1, GMPPA, C1QBP, RPS21, HINT1, VDAC1, RBBP4, MRPS2, EIF2AK2, DIABLO, RPL34, FAU, STRN, GNL3, DNAJB12, HSPH1, STMN1, PPIL3, RASA1, RAB2A, HSPB1, MSH6, EHD4, UFM1, NAT10, NSA2, MYBBP1A, MCFD2, PPP3CA, HNRNPF, CARM1, COA6, MRPS11, PGAM5, ARHGDIA, RPL5, RAD50, GOLGA2, TOMM40, SNX12, UBQLN1, PPIF, RPL3, FXR2, DDX17, PIR, PDCD5, EMD, RTF1, DDX21, EIF2S3, ARMC1, COASY, PIH1D1, M6PR, PPAT, PTMS, BAG6, TCEA1, CBX5, SHMT1, TPBG, PRKDC, CLNS1A, PREP, PFKL, CAB39, TIMM50, EIF4A3, RBM8A, GAPVD1, PPP1R14B, PMPCB, NCBP2, RPL23A, VARS1, UBE2I, APIP, SCARB1, PSMA4, ABCF3, BRD4, NAA15, SF1, CNOT9, HNRNPK, ATP13A1, PDCD6IP, EEF2, ITGA6, UCK2, WDR70, PLD3, NUP210, FLNC, PRDX5, GSTO1, PPIB, NIT2, POLR2E, RTN4, IPO4, NMT1, NDUFS2, NDUFS8, RUVBL1, ELAC2, TMEM97, BSG, TTC1, POTEF, CORO1B, RHEB, SCEL, LANCL1, SKP1, RAB3GAP2, GNA11, THOP1, UBA1, ANXA1, NDUFS1, CDC42, IPO5, RDX, DDOST, EDC4, IDH1, MRPL49, PABPC4, SMARCA4, RPS4X, TPP2, POLDIP2, CLPB, SRSF3, NARS1, PRSS3, PSMA6, ACTBL2, BCCIP, GBF1, G3BP1, PAIP1, RPL36, POLDIP3, SRSF5, PDLIM5, CAVIN1, RNH1, TMED9, IMPA2, HK2, CNPY2, SPART, RPL18A, UGP2, DECR1, TST, LYPLAL1, SEC11A, USO1, GNAI3, FLII, MDH1, NDUFV2, S100A10, TIMCC, TBCA, CHMP4B, PSMA3, YWHAZ, AP2B1, CLPTM1L, RABEP2, ECH1, HSPA9, MRPL11, MLEC, ERAP2, SNRPE, EEF1E1, HNRNPDL, MYO1E, TCOF1, KPNA4, SLC25A24, PNN, MARK2, EIF3H, NQO1, PSMB4, SMC4, PLCB3, NCAPG, DERA, P4HA1, NUDT2, PSMB5, YES1, HPCAL1, TXN2, RBM39, SCCPDH, GOLPH3, ANXA7, GFM1, ITGA2, HADHA, ARGLU1, ABI1, MSN, SCARB2, NPM1, CAPZA1, PRDX3, VCL, MYH14, TARDBP, EIF2S2, BCLAF1, ATL3, DYNC1H1, FLNA, TP53, ERG28, DDB1, SSRP1, MGST2, ADH5, PDCD10, MEMO1, JPT1, EIF3L, TRIM25, DAG1, ARCN1, HMGA1, CLINT1, NPTN, FKBP2, ATG3, CNOT12, DAD1, SYNJ2BP, RFC2, F11R, PRMT5, NAP1L1, TPD52, ATP1B3, PTGES3, EGFR, PSMC2, TMEM33, PSMB3, LIMS1, NUP50, NUP205, RANBP2, EIF3J, MCAM, RPL19, STT3B, VAT1, MAL2, NDUFA5, HSD17B4, CD63, LPCAT2, RABL3, DRG1, S100A6, MCM6, IDI1, CAT, GSPT1, CAPNS1, TM9SF1, SORD, TOP1, GLO1, EHBP1L1, FLOT1, HNRNPH1, FUT8, DHX9, ENO1, ENSA, GTF2F2, MARK3, DNM1L, NONO, IDE, ASS1, ATAD3B, NPEPPS, SH3KBP1, IDH3A, GALNT2, EIF4G2, RDH11, PCBD1, CYC1, GM2A, ACSL3, BLVRB, TRAP1, GSTM3, PSMD4, STAU2, MRPL1, HNRNPAB, CALU, KRT13, RAB1A, PPP2R1A, CUL4B, FKBP10, PITPNB, RBM17, NLN, UBE2S, PRPF8, LGALS3BP, ARHGAP29, PABPC1, VDAC3, POLR2L, MVD, DNAJC10, XPO1, MYL6B, CASP14, CLTB, FSCN1, MAPK1, ZC3H11A, PPA1, TXNDC17, PPM1G, FASTKD4, SH3BP4, CFDP1, PARK7, PSMD14, CMBL, RPS25, GIGYF2, ZC3HAV1, UFC1, EARS2, FAM194C, PEPD, LSR, FHL2, RALA, UQCRC1, SERPINB6, CAPRIN1, DTYMK, KRT7, KTN1, PSMG2, TOM1, CDK4, KPNB1, RACK1, PSME1, PSMD10, GBP1, ADSS2, RAB7A, MCM2, SPATS2L, CCDC134, SCP2, SH3GLB1, SRSF7, EIF2B1, UBE2J1, PES1, POLA2, RAB5A, TMOD3, CTSD, IST1, RPL14, DDX18, ALDH3A2, DCXR, VAMP8, NDUFA2, SMPDL3B, ACTR3, TRIM16, EEF1G, ABCD3, CLIP2, RANGAP1, ILF3, TXNRD1, EHD1, CARS1, COXFA4, TMEM11, BCAS2, PSMC1, LUC7L3, NMRAL1, CHLSN, GGH, AIP, SLC25A13, CEBPB, KRT6B, SNAP23, ESD, ECHS1, UBE2K, CAPN1, HSPE1, EEF1A2, MTDH, LAMTOR1, RO60, SND1, YARS1, PTGES, S100A16, CAD, UCHL1, ESYT2, CYB5R3, PSMB6, RANBP1, SRI, DDRGK1, SERBP1, ATP6V0A1, PFDN5, HSPA2, ASPH, MRTO4, CCT2, DDX27, CDC23, TOMM34, MAP4K4, PHF5A, NAA50, RALY, SNU13, H2AC21, PSMC6, EVPL, OCIAD1, SART1, DNAJC19, SDHA, BZW1, PRPF19, CTSA, PSMC3, KRT17, CAPZA2, PLOD2, A2ML1, DAP3, PIP4K2C, ZFR, RARS1, KRT9, SRRM2, PTGFRN, MCTS1, SPCS3, PDLIM7, MAT2B, PFKP, ACLY, PDIA6, CAV1, SNRPD2, HSPA14, ACTN1, ANXA4, FKBP1A, FBL, SHOC2, HDLBP, NOP14, S100A2, LSM2, CDC37, RBM25, TIMM44, PDHA1, VAPA, CPSF7, EMG1, GLRX, SERPINB5, OTUB1, RCC1, B4GALT1, MPRIP, PHGDH, SRSF10, NANS, SRSF6, UBE2C, ALDH3A1, XRCC6, NSUN2, CLIC1, MTCH2, ITGA3, PGP, GPI, ARL3, ZZEF1, PCNA, YBX1, BCAT1, DLGAP5, ETHE1, RPL28, HSPD1, ACBD3, DHCR24, EMC10, COPE, OSBPL3, TMEM109, SOD1, DLD, MELTF, DNAJC13, GEMIN5, OTUD6B, TMEM43, HSP90B1, TSC22D1, LUC7L2, LAP3, YLPM1, CPPED1, CARHSP1, TACSTD2, RAB14, PGLS, ANXA11, YWHAQ, AHNAK2, GOLGB1, RBBP7, RPS3, GLB1, ACADM, AP1S3, RBM14, NUBP2, PRDX4, SRM, UNC45A, ATP5PF, MCCC2, RAD21, DENR, EIF3G, EIF3K, UBTF, CERS2, ANPEP, FUBP3, MAP2K2, NSDHL, CSE1L, TSG101, APEH, ETFB, TUBB2A, GPRC5A, SMARCA1, ADAM17, ANP32B, YPEL5, ENAH, MSH2, ATIC, ALYREF, LARP4, ATAD3A, SLC1A5, TCF25, CCT7, TRIP13, SOD2, MKI67, WBP11, CAVIN3, RPS18, SAMM50, ATP5PO, MYOF, AMPD2, RAP2C, RALB, EIF4E, SFPQ, FTH1, ATP6V0D1, UPP1, PUF60, ADK, PRKAA1, PFDN4, RPLP2, TMX3, RPS9, ELAVL1, BANF1, PSMA7, NUMA1, BRIX1, SLIRP, MAP4, SEC22B, AKR1C1, KPNA2, RPS15, PPL, CTSZ, CARS2, NOP2, RAB1B, MAP1B, ANAPC7, ARPC1B, BAG5, CCT3, NOLC1, SMARCE1, BAG2, DDX56, PLAA, FMR1, RPL13, NAP1L4, POLR2B, FAM3C, TMPO, HSPA8, SLC16A3, NUCB1, NSF, EIF2B5, AP1B1, AHCTF1, HNRNPA2B1, PSMD6, RRBP1, SRP72, SYNGR2, FRG1, LBR, ILF2, TM9SF4, KRT77, COPA, DNAAF5, DIAPH1, RPS11, HDGF, GYS1, SUCLA2, NUP153, ARHGDIB, HMBS, CAPG, EIF5, MAP2K1, RCL1, G6PD, PPFIA1, CTTN, MT-ND5, MRPS31, MRPL53, SRP68, ALDH9A1, CAND1, PHB1, CCAR1, AP1M1, HDGFL2, IK, PA2G4, KEAP1, GSDMD, CD58, WRNIP1, SH3BGRL3, ADPRS, HMOX2, PPIE, GNAS, NDUFA10, RSU1, AIMP1, BIN1, HM13, OPA1, PCBP2, PRPF4, POLD2, KIF4A, GDA, HNRNPA0, MAGT1, SRPK1, NAPG, RPL32, KRT16, HNRNPA3, EBNA1BP2
